Paper: PMC9903327
Gene lists read by software from the paper's tables and supplementary files (Rummagene). Names were converted to human gene symbols, whatever the organism studied; row order is not kept.

Column: pr2c00614.nxml--gene
Caption: the genes that are upregulated in the cancerous samples identified by MetaProD and CPTAC. **Table 7**  Top Five Human Proteins That Are More Expressed in Colon Cancer Samples and Healthy Samples, Respectively, Sorted by the Fold ChangeTRIM29S100PGPRC5ACALD1FAPLPAR1CHGASYN2GAP43NCAM1
Genes (10): S100P, GPRC5A, SYN2, FAP, LPAR1, CHGA, TRIM29, NCAM1, CALD1, GAP43
